Gene lists read by software from the paper's tables and supplementary files (Rummagene). Names were converted to human gene symbols, whatever the organism studied; row order is not kept.

Genes (6): CCR7 CD44 CD69 ITGA1 ITGAE SELL
Column: pathogens-08-00196.nxml--Marker
Caption: cell subsets in different locations in the mucosa depending on ligand availability (Figure 1, **Table 2**)  Select markers of memory CD8 T cell subsets and their functionsCD44CD62LCCR7CD49aCD69CD103

Paper: PMC6963622
